Paper: PMC5622097
Source: Rummagene, which extracts columns of genes from supplementary tables. Genes are given as human symbols even where the study used another organism, and not in the table's order.

Column: 41467_2017_791_MOESM3_ESM.xlsx-Supplementary_Table_1-Unnamed_0
Caption: we next used quantitative SILAC (stable isotope labeling of amino acids in cell culture) proteomics**1**  Supplementary Data 1
Genes (54): STAG2, PPP1CA, TSC1, RUFY3, ERLIN2, SMC3, ALDH5A1, DMD, ERLIN1, DNAJA1, CANX, PDS5B, DAXX, NADK2, DNAJC7, SNTB1, CLSPN, KDM1A, ARL6IP5, UBL4A, RCN2, VCP, RAPGEF2, SEC24B, AMFR, DNAJC16, TSC2, TBC1D7, LYN, MID1, JUP, TACC3, RIF1, BAG2, TMX3, BEND3, DHX29, FAF2, PNPLA6, CGNL1, OSBPL8, RAD21, CDR2, HUWE1, TUFM, DSC3, DSG2, SMC1A, CDKAL1, CCDC47, DNAJA2, TFCP2, GET4, TMEM33

Column: 41467_2017_791_MOESM4_ESM.xlsx-Suppl_2_Ga_interactors-Unnamed_0
Caption: JNK activation affected Gαi associated proteins, we next employed the SILAC proteomic approach using HEK**2**  Supplementary Data 2
Genes (70): PSMA4, CALU, WDR77, WRNIP1, DNAJC7, ACTR1A, PSMD4, PPM1A, KHDRBS1, MAGED2, RPS12, ARHGEF2, EIF3G, OPRK1, VIM, EFTUD2, IKBIP, DCTN2, HNRNPK, NARS1, HNRNPH1, EIF3B, HSD17B10, ETF1, RPL11, PPIL4, PPP4R3A, EIF3E, GTF3C3, POLD1, KIF11, HTATSF1, RIC8A, MCM5, RAB3GAP1, COPG1, CCDC47, RCN2, SCYL2, EIF3M, COPB2, POLR1C, LMNA, USP15, EIF3D, EIF3L, EEF1D, PRDX6, COPG2, EIF4B, COPB1, ARCN1, RPS3, XRCC6, MAT2A, EIF3F, DDB1, EIF3I, SRRT, ATXN10, TRMT10C, MCM3, DNAJC10, EEF1G, PRMT5, XRCC5, PSMC1, ANKFY1, ALDH5A1, IMPDH2
